Paper: PMC11739875
Source: Rummagene, which extracts columns of genes from supplementary tables. Genes are given as human symbols even where the study used another organism, and not in the table's order.

Column: mmc1.pdf-4-Unnamed_0; mmc3.pdf-14-Unnamed_0
Genes (5): LARS2, HSD17B4, TWNK, CLPP, HARS2
